Paper: PMC12238561 (part 9 of 17)
Source: Rummagene, which extracts columns of genes from supplementary tables. Genes are given as human symbols even where the study used another organism, and not in the table's order.

Column: 42003_2025_8460_MOESM2_ESM.xlsx-IDs_S17_OPN_C2_8h-Unnamed_5
Genes (1692): AACS, AARS1, ABAT, ABCB7, ABCC3, ABCD3, ABCE1, ABCF1, ABHD10, ABI1, ACAA1, ACAA2, ACACA, ACAD9, ACADM, ACADS, ACADSB, ACADVL, ACAT1, ACAT2, ACBD3, ACBD5, ACE, ACIN1, ACLY, ACO1, ACO2, ACOT11, ACOX1, ACP1, ACSF2, ACSL1, ACSL3, ACSL4, ACSL5, ACSS1, ACSS2, ACTB, ACTN1, ACTN4, ACTR1B, ACTR2, ACTR3, ACY1, ACY3, ADA, ADAM10, ADAM9, ADD1, ADD3, ADGRG7, ADH1C, ADH5, ADIRF, ADK, ADRM1, ADSS2, AFDN, AFG3L2, AGMAT, AGPAT5, AGPS, AGR2, AGR3, AGRN, AHCY, AHCYL1, AHCYL2, AHNAK, AIFM1, AIMP1, AIMP2, AK1, AK2, AK3, AKAP1, AKR1A1, AKR1B10, AKR1C3, AKR7A2, AKR7A3, ALB, ALDH18A1, ALDH1A1, ALDH1B1, ALDH2, ALDH3A1, ALDH3A2, ALDH6A1, ALDH7A1, ALDH9A1, ALDOA, ALDOB, ALDOC, ALYREF, ANP32A, ANP32B, ANPEP, ANXA1, ANXA10, ANXA11, ANXA13, ANXA2, ANXA3, ANXA4, ANXA5, ANXA7, AP1B1, AP1G1, AP1M2, AP2A1, AP2B1, AP2M1, AP3B1, AP3S1, APAF1, APEH, APEX1, API5, APMAP, APOA4, APOL2, APP, APPL2, APRT, ARCN1, ARF4, ARFGAP2, ARFGAP3, ARFGEF2, ARFIP1, ARHGAP1, ARHGAP17, ARHGAP18, ARHGDIA, ARHGEF16, ARL6IP5, ARL8B, ARPC1A, ARPC1B, ARPC2, ARPC4, ARPC5, ARRB1, ASAP2, ASL, ASPH, ASS1, ATAD3A, ATIC, ATL3, ATOX1, ATP13A1, ATP1A1, ATP1B1, ATP1B3, ATP2A2, ATP2B1, ATP5F1A, ATP5F1B, ATP5F1C, ATP5F1D, ATP5ME, ATP5PB, ATP5PD, ATP5PF, ATP5PO, ATP6V1A, ATP6V1B2, ATP6V1C1, ATP6V1E1, ATP6V1H, ATXN2L, BAG6, BANF1, BAX, BCAP31, BCAR1, BCAS1, BCAT2, BDH2, BKGD, BLVRB, BPHL, BPNT1, BRI3BP, BROX, BSG, BTF3, BUB3, BZW1, C1QBP, C1orf116, C6orf132, CA13, CA2, CA9, CAB39, CACYBP, CAD, CALM1, CALML4, CALR, CALU, CAMK2D, CAND1, CANX, CAP1, CAPG, CAPN1, CAPN2, CAPNS1, CAPRIN1, CAPZA1, CAPZA2, CAPZB, CARM1, CARMIL1, CARS1, CASK, CASP1, CASP3, CASP6, CASP7, CAST, CAT, CBR1, CBX3, CCAR1, CCAR2, CCDC6, CCT2, CCT3, CCT4, CCT5, CCT6A, CCT7, CCT8, CD2AP, CD44, CD46, CD59, CD63, CD9, CDC42, CDC42BPB, CDC50A, CDH1, CDH17, CDHR2, CDHR5, CDK5RAP3, CDK9, CDKN2AIP, CDV3, CEMIP2, CES2, CFL1, CGN, CHCHD3, CHD4, CHDH, CHGA, CHMP2A, CHMP2B, CHMP4B, CHP1, CIAPIN1, CIB1, CKAP4, CKAP5, CKMT1B, CLCA1, CLIC1, CLIC4, CLINT1, CLMN, CLPP, CLTA, CLTB, CLTC, CMAS, CMBL, CMPK1, CNDP2, CNN2, CNN3, CNOT12, CNPY2, COA6, COG4, COMT, COPA, COPB1, COPB2, COPE, COPG1, COPS2, COPS3, COPS4, COQ9, CORO1B, CORO1C, CORO7, COTL1, COX17, COX4I1, COX5A, COX5B, COX6C, COXFA4L3, CPD, CPNE3, CPOX, CPS1, CPSF1, CPSF6, CPSF7, CPT1A, CPT2, CRACD, CRAT, CRK, CRYBG1, CRYBG2, CRYL1, CRYZ, CS, CSDE1, CSE1L, CSRP1, CSTB, CSTF2, CTBP1, CTNNA1, CTNNB1, CTNND1, CTSB, CTSD, CTSE, CTSS, CTSZ, CTTN, CUL3, CUL4B, CYB5A, CYB5B, CYB5R1, CYB5R3, CYBRD1, CYC1, CYCS, CYFIP1, CYP2S1, CYP3A4, CYP51A1, CYRIB, DAD1, DAP3, DARS1, DARS2, DAZAP1, DBI, DBNL, DCPS, DCTD, DCTN1, DCTN2, DCTN3, DDAH1, DDAH2, DDB1, DDC, DDOST, DDRGK1, DDX1, DDX17, DDX19A, DDX21, DDX23, DDX39B, DDX3X, DDX46, DDX5, DDX6, DECR1, DEK, DENND4C, DFFA, DGKA, DHCR7, DHRS1, DHRS11, DHRS4, DHRS7, DHX15, DHX9, DIABLO, DKC1, DLAT, DLD, DLG1, DLST, DMBT1, DNAH1, DNAJA1, DNAJA2, DNAJB1, DNAJB11, DNAJC10, DNAJC13, DNAJC3, DNM1L, DNM2, DNPEP, DNPH1, DPM3, DPP3, DPP4, DPP7, DPYSL2, DSC2, DSG2, DSP, DSTN, DTYMK, DYNC1H1, DYNC1I2, DYNC1LI1, DYNC1LI2, DYNLL2, ECH1, ECHDC1, ECHS1, ECI2, ECPAS, EEA1, EEF1A1, EEF1B2, EEF1D, EEF1G, EEF2, EFHD2, EFTUD2, EHD1, EHD4, EHHADH, EIF1AX, EIF1B, EIF2A, EIF2S1, EIF2S2, EIF2S3, EIF3A, EIF3B, EIF3CL, EIF3E, EIF3F, EIF3G, EIF3H, EIF3J, EIF3L, EIF4A1, EIF4A2, EIF4A3, EIF4B, EIF4E, EIF4G1, EIF4G2, EIF4H, EIF5, EIF5A, EIF5B, EIF6, ELAVL1, ELOB, EMC1, EMC2, EML4, ENO1, ENO2, ENOPH1, ENSA, EPB41, EPB41L1, EPB41L2, EPCAM, EPHX1, EPHX2, EPPK1, EPRS1, EPS15, EPS15L1, EPS8, EPS8L1, EPS8L2, EPS8L3, ERAP1, ERGIC1, ERH, ERLIN2, ERMP1, ERO1A, ERP29, ERP44, ESD, ESRP1, ESYT1, ESYT2, ETF1, ETFA, ETFB, ETFDH, ETHE1, EVPL, EWSR1, EXOC7, EZR, F11R, FABP1, FABP2, FABP5, FADS2, FAHD2A, FAM114A1, FAM120A, FAM162A, FAM3C, FARSA, FARSB, FASN, FBL, FBLIM1, FBP1, FBXO2, FCGBP, FDFT1, FDPS, FDXR, FEN1, FER1L6, FH, FHL2, FKBP1A, FKBP3, FKBP4, FKBP8, FLII, FLNA, FLNB, FLOT1, FSCN1, FUBP1, FUBP3, FUCA2, G3BP1, G3BP2, G6PD, GALC, GALE, GALK1, GALM, GALNT1, GALNT4, GALT, GANAB, GAPDH, GARS1, GART, GATM, GBA3, GBE1, GBP1, GCC2, GCLC, GCLM, GCN1, GCNT3, GDA, GDI2, GET3, GFPT1, GFUS, GGCT, GGPS1, GHITM, GIPC1, GIPC2, GLB1, GLO1, GLOD4, GLRX3, GLRX5, GLS, GLUD1, GLUL, GMDS, GMFB, GMPPB, GMPR2, GNA11, GNAI3, GNAS, GNB1, GNB2, GNS, GOLGA2, GOLGA3, GOLGA4, GOLGB1, GOLM1, GOLPH3L, GORASP2, GOT1, GOT2, GPA33, GPD1L, GPHN, GPI, GPS1, GPX1, GPX2, GPX4, GRB2, GRHPR, GRN, GRPEL1, GRSF1, GSK3A, GSN, GSPT1, GSR, GSS, GSTA1, GSTK1, GSTM1, GSTM3, GSTO1, GSTP1, GSTT1, GTF2I, H1-0, H1-4, H1-5, H2AC17, H2BC17, H2BC18, H3C12, H4C16, HADH, HADHA, HADHB, HARS1, HDAC5, HDGF, HDHD3, HDLBP, HEBP1, HEBP2, HEXA, HEXB, HGD, HGS, HIBCH, HID1, HINT1, HINT2, HIP1R, HK2, HKDC1, HLA-A, HLA-DRB1, HMCN1, HMGA1, HMGB1, HMGB2, HMGCL, HMGCS1, HMGCS2, HMOX1, HMOX2, HNF4A, HNRNPA0, HNRNPA1, HNRNPA2B1, HNRNPA3, HNRNPC, HNRNPD, HNRNPDL, HNRNPF, HNRNPH1, HNRNPH3, HNRNPK, HNRNPL, HNRNPM, HNRNPR, HNRNPU, HNRNPUL1, HNRNPUL2, HP1BP3, HPGD, HPRT1, HSD17B10, HSD17B11, HSD17B12, HSD17B2, HSD17B4, HSD17B8, HSDL2, HSP90AA1, HSP90AB1, HSP90B1, HSPA1A, HSPA4, HSPA4L, HSPA5, HSPA8, HSPA9, HSPB1, HSPD1, HSPE1, HSPH1, HTATIP2, HUWE1, HYOU1, IARS1, IARS2, IDH1, IDH2, IDH3A, IDH3B, IDH3G, IDI1, IGF2BP2, IGF2R, IGFBP2, ILF2, ILF3, IMMT, IMPA1, IMPDH2, INF2, INPP4B, IPO5, IPO7, IQGAP1, IQGAP2, IRF2BP2, IRGQ, IST1, ITGA2, ITGA3, ITGA6, ITGB1, ITGB4, ITLN1, ITPR3, IVD, JAKMIP3, JPT1, JPT2, JUP, KALRN, KARS1, KHSRP, KIF16B, KIF5B, KIF5C, KLC1, KLC4, KPNA4, KPNA6, KPNB1, KRT1, KRT10, KRT18, KRT19, KRT2, KRT20, KRT6B, KRT7, KRT8, KRT9, KTN1, L2HGDH, LAD1, LAMB1, LAMP1, LAMTOR1, LAP3, LARS1, LASP1, LBR, LDHA, LDHB, LETM1, LGALS3, LGALS3BP, LGALS4, LIMA1, LIN7C, LLGL2, LMAN1, LMAN2, LMNA, LMNB1, LMNB2, LMO7, LNPK, LOC102724023, LONP1, LPP, LRBA, LRP1, LRPAP1, LRPPRC, LRRC47, LRRC59, LRRFIP1, LSM4, LSM7, LSR, LSS, LTA4H, LUC7L2, LYPLA2, LYZ, M6PR, MACROH2A1, MACROH2A2, MAN1B1, MANF, MAOA, MAOB, MAP2K1, MAP2K2, MAP2K3, MAP4, MAP7, MAPK3, MAPRE1, MAPRE2, MARCKS, MARCKSL1, MARK2, MARS1, MAT2A, MAT2B, MATR3, MAVS, MBOAT7, MCCC1, MCCC2, MCM6, MCTS1, MCU, MDH1, MDH2, MDK, ME1, ME2, MGAM2, MIA2, MIA3, MIF, MINK1, MISP, MLEC, MMAB, MME, MMUT, MOB1B, MOB2, MOGS, MPI, MPST, MRPL1, MRPL12, MRPL14, MRPL18, MRPL22, MRPL24, MRPL37, MRPL38, MRPS2, MRPS22, MRPS23, MRPS6, MRTO4, MSMO1, MT-CO2, MTA2, MTAP, MTCH2, MTDH, MTHFD1, MTTP, MTX2, MUC1, MUC13, MUC17, MUC2, MUC6, MVD, MVP, MYDGF, MYH14, MYH9, MYL12B, MYL3, MYL6, MYO15B, MYO18A, MYO1A, MYO1B, MYO1C, MYO1D, MYO1E, MYO5B, MYO6, MYO7B, MYOF, NAA10, NAA15, NAGK, NAMPT, NANS, NAP1L1, NAP1L4, NAPA, NAPRT, NARS1, NASP, NCKAP1, NCLN, NDRG1, NDUFA10, NDUFA13, NDUFA2, NDUFA7, NDUFA9, NDUFB5, NDUFS1, NDUFS2, NDUFS5, NDUFV1, NEK9, NENF, NFKB1, NHERF1, NHSL3, NIBAN2, NIPSNAP1, NIT2, NME1, NME2, NMT1, NNT, NOMO3, NONO, NOP56, NOP58, NPC2, NPEPPS, NPM1, NPTN, NQO1, NRBP1, NSDHL, NSF, NSFL1C, NSUN2, NT5C3A, NUBP1, NUCB1, NUCB2, NUCLEOLIN, NUDC, NUDT21, NUDT5, NUMA1, NUMB, NUP153, NUP205, NUP98, NUTF2, OAT, OBSCN, OCIAD1, OCIAD2, OCLN, OGDH, OGFR, OLA1, OLFM4, OPA1, OPTN, OTC, OTUB1, OTUD7A, OXCT1, OXSR1, P4HA1, P4HA2, P4HB, PA2G4, PABPC1, PABPN1, PACSIN2, PAFAH1B1, PAFAH1B2, PAICS, PAK2, PALLD, PAPSS2, PARK7, PARP1, PARP4, PAWR, PBDC1, PBLD, PC, PCBD1, PCBP1, PCBP2, PCCB, PCK1, PCK2, PCLO, PCMT1, PCNA, PCNP, PCYOX1, PCYT2, PDAP1, PDCD10, PDCD4, PDCD6, PDCD6IP, PDE12, PDHA1, PDHB, PDIA3, PDIA4, PDIA6, PDLIM1, PDLIM2, PDLIM5, PDS5A, PDS5B, PDXDC1, PDXK, PEBP1, PEPD, PEX11B, PEX14, PFAS, PFDN1, PFKFB2, PFKFB4, PFKL, PFKP, PFN1, PGAM1, PGD, PGK1, PGLS, PGM1, PGM2, PGM3, PGRMC1, PGRMC2, PHB1, PHB2, PHGDH, PIGR, PIR, PITPNA, PITPNB, PITRM1, PKM, PKP2, PKP3, PLCB3, PLEC, PLIN3, PLOD1, PLOD2, PLOD3, PLPBP, PLS1, PLS3, PLXNB2, PML, PMM2, PMPCA, PMPCB, PNN, PNP, PNPO, PNPT1, POF1B, POLDIP3, POR, PPA1, PPA2, PPCS, PPIA, PPIB, PPL, PPM1G, PPME1, PPP1CB, PPP1R12A, PPP1R7, PPP2CA, PPP2R1A, PPP2R2A, PPP2R5E, PPP3CA, PPP4R1, PPP6R1, PPP6R3, PRDX1, PRDX2, PRDX3, PRDX4, PRDX5, PRDX6, PREP, PRKAR2A, PRKCD, PRKCSH, PRKDC, PRKRA, PRMT5, PROM1, PRPF19, PRPF3, PRPF6, PRPF8, PRPS1, PRPSAP2, PRR15, PRRC2C, PRXL2A, PSAP, PSAT1, PSMA1, PSMA2, PSMA3, PSMA4, PSMA5, PSMA6, PSMA7, PSMB1, PSMB3, PSMB4, PSMB5, PSMB6, PSMC1, PSMC2, PSMC3, PSMC4, PSMC5, PSMC6, PSMD1, PSMD10, PSMD11, PSMD12, PSMD13, PSMD2, PSMD3, PSMD4, PSMD5, PSMD6, PSMD7, PSMD8, PSME1, PSME2, PSPC1, PTBP1, PTCD3, PTER, PTGES2, PTGES3, PTGR1, PTPA, PTPN11, PTPRF, PUF60, PXN, PYCARD, PYCR1, PYGB, PYGL, PYM1, QARS1, QDPR, QPRT, QSOX1, RAB10, RAB11B, RAB14, RAB1A, RAB27B, RAB2A, RAB3GAP2, RAB5C, RAB6A, RAB7A, RAB8B, RABGAP1, RAC1, RACK1, RAD23B, RALB, RALY, RAN, RANBP1, RANBP2, RANGAP1, RAP1B, RAP2B, RAPH1, RARS1, RBBP7, RBM4, RBM47, RBM8A, RBMX, RBP2, RCC1, RCC2, RCN1, RDH11, REEP5, REEP6, REG4, RETSAT, RFC2, RHOA, RHOG, RHPN2, RIDA, RIPK1, RIPK3, RNASE1, RNASET2, RNF126, RNH1, RNPEP, ROCK2, RPIA, RPL10, RPL10A, RPL11, RPL12, RPL13, RPL13A, RPL14, RPL17, RPL18, RPL18A, RPL19, RPL21, RPL22, RPL23, RPL23A, RPL24, RPL26, RPL27, RPL27A, RPL28, RPL29, RPL3, RPL30, RPL31, RPL32, RPL34, RPL35, RPL35A, RPL36, RPL36AL, RPL38, RPL4, RPL5, RPL6, RPL7, RPL7A, RPL8, RPLP0, RPLP2, RPN1, RPN2, RPRD1B, RPS10, RPS11, RPS12, RPS13, RPS14, RPS15A, RPS16, RPS17, RPS18, RPS19, RPS2, RPS20, RPS21, RPS23, RPS25, RPS26, RPS27A, RPS27L, RPS3, RPS3A, RPS4X, RPS5, RPS6, RPS6KA1, RPS7, RPS8, RPS9, RPSA, RRBP1, RRP12, RSL1D1, RTCB, RTN4, RTRAF, RUFY1, RUVBL1, RUVBL2, S100A10, S100A11, S100A14, S100A16, S100A4, S100A6, SAE1, SAFB, SAMHD1, SAMM50, SAR1B, SARNP, SARS1, SBDS, SCARB2, SCCPDH, SCD, SCFD1, SCO2, SCP2, SCRIB, SCRN1, SDF4, SDHA, SDHB, SEC11A, SEC13, SEC16A, SEC22B, SEC23A, SEC23B, SEC23IP, SEC24C, SEC31A, SEC61A1, SEC61B, SEC62, SELENBP1, SEPTIN11, SEPTIN2, SEPTIN7, SEPTIN9, SERBP1, SERPINB1, SERPINB5, SERPINB6, SERPINB9, SERPINH1, SET, SF3A1, SF3A3, SF3B1, SF3B2, SF3B3, SFN, SFPQ, SFXN1, SFXN3, SGPL1, SGTA, SH3BGRL3, SH3GLB1, SH3GLB2, SH3KBP1, SHMT1, SHMT2, SHROOM3, SI, SKP1, SLC12A2, SLC16A1, SLC16A3, SLC25A1, SLC25A10, SLC25A13, SLC25A24, SLC25A3, SLC25A5, SLC2A1, SLC34A1, SLC35B2, SLC39A14, SLC3A2, SLC5A1, SLC6A8, SLIRP, SLK, SLMAP, SMARCA5, SMC1A, SMC3, SMIM24, SMPDL3B, SMS, SMU1, SND1, SNRNP200, SNRNP70, SNRPA1, SNRPB, SNRPB2, SNRPD2, SNRPD3, SNRPF, SNU13, SNX1, SNX12, SNX2, SNX3, SNX4, SNX6, SNX9, SOD1, SORD, SORL1, SPAG9, SPCS1, SPCS2, SPINT1, SPP1, SPR, SPTAN1, SPTBN1, SPTLC1, SPTLC2, SQOR, SRC, SRI, SRP14, SRP54, SRP68, SRP72, SRPRB, SRRM2, SRRT, SRSF1, SRSF11, SRSF2, SRSF3, SRSF5, SRSF6, SRSF7, SSB, SSBP1, SSH3, SSRP1, ST13, ST18, STARD10, STAT1, STAT3, STBD1, STIM1, STIP1, STK24, STK39, STMN2, STOML2, STRAP, STT3A, STT3B, STX7, STXBP2, SUB1, SUCLA2, SUCLG2, SUGT1, SULT1A3, SULT2A1, SUPT16H, SURF4, SVIL, SYAP1, SYNCRIP, SYNJ2BP, SYPL1, TACSTD2, TAF15, TAGLN2, TALDO1, TARDBP, TARS1, TBC1D8B, TBCA, TBCD, TBL2, TCEA1, TCERG1, TCOF1, TCP1, TECR, TEP1, TES, TF, TFAM, TFF2, TFF3, TFG, TFRC, TGM2, THEM6, THRAP3, THYN1, TIMM44, TIMM8B, TIPRL, TJP1, TJP2, TJP3, TKFC, TKT, TLN1, TM9SF2, TM9SF3, TMED10, TMED2, TMED5, TMED9, TMEM165, TMF1, TMOD3, TMPO, TMX1, TMX3, TNIK, TNPO1, TOM1, TOMM22, TOMM34, TOMM70, TOP1, TOR1AIP1, TP53I11, TP53I3, TPD52, TPD52L2, TPI1, TPM1, TPM3, TPM4, TPMT, TPP2, TPR, TPRN, TPT1, TRA2B, TRAM1, TRAP1, TRAPPC3, TRIM16, TRIM25, TRIM28, TRIP10, TRIP11, TRIR, TRMT10C, TSC22D1, TSFM, TSG101, TSPAN8, TST, TTC1, TTC38, TTLL12, TTN, TUBA1B, TUBA1C, TUBB, TUBB4B, TUFM, TWF1, TWF2, TXN, TXNDC12, TXNDC17, TXNDC5, TXNL1, U2AF2, UACA, UBA1, UBA3, UBAP2L, UBE2K, UBE2L3, UBE2M, UBE2N, UBE2V1, UBQLN1, UBR4, UBXN1, UFL1, UFM1, UGDH, UGGT1, UGP2, UGT1A1, UGT2B17, UMPS, UNC45A, UPF1, UQCRB, UQCRC1, UQCRC2, UQCRFS1, UQCRH, USH1C, USO1, USP14, USP15, USP5, USP7, VAPA, VARS1, VASP, VAT1, VBP1, VCL, VCP, VDAC1, VDAC2, VDAC3, VIL1, VILL, VNN1, VPS26A, VPS29, VPS35, VPS4B, VSNL1, VWA5A, WASF2, WASL, WDR1, WDR11, WIPF2, WNK2, XDH, XPNPEP1, XPO1, XPO7, XRCC4, XRCC5, XRCC6, YARS1, YBX1, YES1, YKT6, YLPM1, YTHDF2, YWHAB, YWHAE, YWHAG, YWHAH, YWHAQ, YWHAZ, ZC3HAV1, ZG16, ZMPSTE24, ZYX

Column: 42003_2025_8460_MOESM2_ESM.xlsx-IDs_S18_SC_C2_8h-Unnamed_5
Genes (1629): AACS, AARS1, ABAT, ABCB7, ABCC3, ABCD3, ABCE1, ABCF1, ABHD10, ABHD11, ABHD14B, ACAA1, ACAA2, ACACA, ACAD9, ACADM, ACADS, ACADSB, ACADVL, ACAT1, ACAT2, ACBD5, ACE, ACIN1, ACLY, ACO1, ACO2, ACOT11, ACOT2, ACOX1, ACSF2, ACSL1, ACSL3, ACSL4, ACSL5, ACSS1, ACSS2, ACTA2, ACTB, ACTN1, ACTN2, ACTN4, ACTR2, ACTR3, ACY1, ACY3, ADA, ADAM10, ADAM9, ADD1, ADD3, ADH1C, ADH5, ADK, ADSL, AFDN, AFG3L2, AGMAT, AGPS, AGR2, AGR3, AGRN, AHCY, AHCYL2, AHNAK, AHSA1, AIFM1, AIMP1, AIMP2, AK1, AK2, AK3, AK4, AKAP8, AKR1A1, AKR1B10, AKR1C3, AKR7A2, AKR7A3, ALB, ALDH16A1, ALDH18A1, ALDH1A1, ALDH1B1, ALDH2, ALDH3A1, ALDH3A2, ALDH6A1, ALDH7A1, ALDH9A1, ALDOA, ALDOB, ALDOC, ANP32A, ANP32B, ANPEP, ANXA1, ANXA10, ANXA11, ANXA13, ANXA2, ANXA3, ANXA4, ANXA5, ANXA7, AP1B1, AP1G1, AP1M2, AP1S1, AP2A1, AP2B1, AP3B1, AP3M1, APEH, APEX1, APMAP, APOA4, APP, APRT, ARCN1, ARF3, ARF4, ARF5, ARFGAP2, ARFGAP3, ARFGEF1, ARFIP1, ARHGAP1, ARHGAP18, ARHGDIA, ARHGEF10L, ARHGEF16, ARMC1, ARPC1B, ARPC2, ARPC3, ARPC4, ARPC5, ARRB1, ASAH1, ASL, ASPH, ASS1, ATAD3A, ATIC, ATL3, ATOX1, ATP13A1, ATP1A1, ATP1B1, ATP1B3, ATP2A2, ATP5F1A, ATP5F1B, ATP5F1C, ATP5F1D, ATP5MK, ATP5PB, ATP5PD, ATP5PF, ATP5PO, ATP6V1A, ATP6V1B2, ATP6V1C1, ATXN2L, BAG6, BAIAP2L1, BANF1, BAX, BCAP31, BCAR1, BCAS1, BCL2L14, BDH1, BDH2, BIN1, BLVRB, BOLA2B, BPHL, BPNT1, BRI3BP, BSG, BTF3, BUB3, BZW1, BZW2, C1QBP, C1orf116, CA1, CA2, CAB39, CACYBP, CAD, CALB2, CALM1, CALML4, CALR, CAMK2D, CAMK2G, CAND1, CANX, CAP1, CAPG, CAPN1, CAPN2, CAPN5, CAPNS1, CAPRIN1, CAPZA1, CAPZA2, CAPZB, CARM1, CARMIL1, CARS1, CASK, CASP1, CASP3, CASP4, CAST, CAT, CBR1, CBX3, CBX5, CC2D1A, CCAR1, CCAR2, CCDC47, CCDC51, CCDC6, CCDC88A, CCT2, CCT3, CCT4, CCT5, CCT6A, CCT7, CCT8, CD2AP, CD44, CD59, CD63, CD9, CDC37, CDC42, CDC50A, CDH1, CDH17, CDHR2, CDHR5, CDK11B, CDK5RAP3, CDKN2AIP, CDV3, CERT1, CES2, CFL1, CGN, CHCHD3, CHD4, CHD7, CHGA, CHMP1A, CHMP2A, CHMP2B, CHMP4B, CIB1, CKAP4, CKAP5, CKMT1B, CLCA1, CLDN3, CLIC1, CLINT1, CLMN, CLPP, CLTA, CLTB, CLTC, CMAS, CMBL, CMPK1, CNDP2, CNN2, CNN3, CNOT1, CNOT12, CNPY2, CNPY3, COA3, COG4, COL17A1, COMT, COPA, COPB1, COPB2, COPE, COPG1, COPS3, COPS4, COPZ1, COQ9, CORO1B, CORO1C, CORO7, COTL1, COX4I1, COX5A, COX5B, COX6B1, COX6C, COX7A2, COXFA4L3, CPD, CPNE3, CPOX, CPS1, CPT1A, CPT2, CRACD, CRKL, CRYBG2, CRYL1, CRYZ, CS, CSDE1, CSE1L, CSNK1A1, CSNK2B, CSRP1, CSTB, CSTF2, CTBP2, CTNNA1, CTNNA2, CTNNB1, CTNND1, CTSA, CTSB, CTSD, CTSE, CTSS, CTSZ, CTTN, CUL4B, CXADR, CYB5A, CYB5B, CYB5R3, CYBRD1, CYC1, CYCS, CYFIP1, CYP2S1, CYP3A4, CYP51A1, DAD1, DAP3, DARS1, DARS2, DBI, DBNL, DCPS, DCTN1, DCTN2, DCTN3, DCTPP1, DDAH1, DDB1, DDC, DDOST, DDX1, DDX17, DDX19A, DDX21, DDX39B, DDX3X, DDX46, DDX5, DDX6, DECR1, DEK, DENND4C, DGKA, DGLUCY, DHCR7, DHRS11, DHRS4, DHX15, DHX9, DIABLO, DIAPH1, DKC1, DLAT, DLD, DLG1, DLST, DMBT1, DNAJA2, DNAJB1, DNAJC7, DNAJC9, DNM1L, DNM2, DPM3, DPP3, DPP4, DPYSL2, DSG2, DSP, DSTN, DTYMK, DYNC1H1, DYNC1I2, DYNC1LI1, DYNC1LI2, DYNLL2, ECH1, ECHDC1, ECHS1, EDC4, EEA1, EEF1A1, EEF1B2, EEF1D, EEF1G, EEF2, EFHD2, EFTUD2, EGLN1, EHD1, EHD4, EHHADH, EIF1AX, EIF1B, EIF2A, EIF2AK2, EIF2S1, EIF2S2, EIF2S3, EIF3A, EIF3B, EIF3CL, EIF3E, EIF3F, EIF3H, EIF3J, EIF3L, EIF4A1, EIF4A2, EIF4A3, EIF4B, EIF4E, EIF4G1, EIF4G2, EIF4H, EIF5A, EIF5B, EIF6, ELAVL1, ELOB, EMC1, EMD, EML4, ENO1, ENO2, ENO3, ENOPH1, ENSA, ENTPD5, EPB41, EPB41L1, EPB41L2, EPCAM, EPHX1, EPHX2, EPPK1, EPRS1, EPS15, EPS8, EPS8L1, EPS8L2, EPS8L3, ERAP1, ERGIC1, ERH, ERLIN2, ERMP1, ERO1A, ERP29, ERP44, ESD, ESYT1, ESYT2, ETF1, ETFA, ETFB, ETFDH, ETHE1, EWSR1, EXOC3, EXOC4, EXOSC6, EZR, F11R, FABP1, FABP2, FABP5, FADS2, FAF2, FAHD2A, FAM114A1, FAM120A, FAM3C, FARSA, FARSB, FASN, FBL, FBP1, FBXO2, FCGBP, FDFT1, FDPS, FDXR, FER1L6, FH, FHL2, FIS1, FKBP1A, FKBP2, FKBP3, FKBP4, FLII, FLNA, FLNB, FLOT1, FNBP1L, FNDC3A, FTSJ3, FUBP1, FUBP3, FUCA2, G3BP1, G3BP2, G6PD, GALE, GALK1, GALNT1, GALNT3, GALNT7, GANAB, GAPDH, GARS1, GART, GATM, GBE1, GCC2, GCLC, GCN1, GCNT3, GDA, GDI1, GDI2, GFPT1, GGCT, GHITM, GIPC2, GLB1, GLG1, GLO1, GLOD4, GLRX3, GLS, GLUD1, GMDS, GMPPB, GMPR2, GNA11, GNAI3, GNB1, GOLGA2, GOLGA5, GOLGB1, GOLM1, GOLPH3L, GORASP2, GOT1, GOT2, GPA33, GPD1L, GPD2, GPHN, GPI, GPS1, GPX1, GPX2, GPX4, GRB2, GRHPR, GRN, GRPEL1, GSN, GSPT1, GSR, GSS, GSTA1, GSTK1, GSTM1, GSTM3, GSTM4, GSTO1, GSTP1, GSTT1, GTF2I, H1-0, H1-3, H1-5, H2AC6, H2BC11, H2BC12, H3-4, H4C16, HACL2, HADH, HADHA, HADHB, HARS1, HCCS, HDGF, HDLBP, HEBP1, HEBP2, HECTD3, HEPH, HEXA, HEXB, HIBADH, HIBCH, HID1, HINT1, HIP1R, HIPK4, HK2, HKDC1, HLA-A, HLA-C, HLA-DRB1, HMCN1, HMGA1, HMGB1, HMGB2, HMGCL, HMGCS1, HMGN1, HMOX1, HMOX2, HNRNPA0, HNRNPA1, HNRNPA2B1, HNRNPA3, HNRNPAB, HNRNPC, HNRNPD, HNRNPDL, HNRNPF, HNRNPH2, HNRNPH3, HNRNPK, HNRNPL, HNRNPM, HNRNPR, HNRNPU, HNRNPUL1, HNRNPUL2, HP1BP3, HPCAL1, HPGD, HPRT1, HSD17B10, HSD17B11, HSD17B12, HSD17B2, HSD17B4, HSD17B8, HSDL2, HSP90AA1, HSP90AB1, HSP90B1, HSPA1A, HSPA4, HSPA4L, HSPA5, HSPA8, HSPA9, HSPB1, HSPD1, HSPE1, HSPG2, HSPH1, HTATIP2, HUWE1, HYOU1, IARS1, IARS2, IDE, IDH1, IDH2, IDH3A, IDH3B, IDH3G, IDI1, IGF2BP2, IGF2R, IGFBP2, IL1RN, ILF2, ILF3, IMMT, IMPA1, IMPDH2, INF2, IPO4, IPO5, IPO7, IQGAP1, IQGAP2, IRF2BP2, IRGQ, ISOC1, IST1, ITGA2, ITGA6, ITGB1, ITGB4, ITLN1, ITPR3, ITSN1, IVD, JPT1, JUP, KARS1, KCTD8, KHSRP, KIAA1755, KIF5B, KLC1, KLC4, KPNA4, KPNB1, KRT1, KRT10, KRT18, KRT19, KRT2, KRT20, KRT5, KRT6B, KRT7, KRT8, KRT9, KTN1, LACTB2, LAD1, LAMP1, LAP3, LARS1, LASP1, LBR, LDHA, LDHB, LETM1, LGALS3, LGALS3BP, LGALS4, LIMA1, LIN7C, LLGL2, LMAN1, LMAN2, LMNA, LMNB1, LMNB2, LMO7, LOC102724023, LONP1, LPP, LRBA, LRCH4, LRPAP1, LRPPRC, LRRC47, LRRC59, LRRFIP1, LSR, LSS, LTA4H, LTF, LUC7L2, LUC7L3, LUZP1, LYAR, LYN, LYPLA1, LYPLA2, LYZ, M6PR, MACROH2A1, MACROH2A2, MAGT1, MANF, MAOA, MAOB, MAP2K2, MAP2K3, MAP4, MAPK1, MAPK13, MAPK3, MAPRE1, MAPRE2, MARCKS, MARCKSL1, MARK2, MARS1, MAT2A, MAT2B, MATR3, MAVS, MBOAT7, MCCC2, MCM2, MCM3, MCU, MDH1, MDH2, MDN1, ME1, ME2, MESD, METAP1, METAP2, MGAM2, MIA2, MIF, MISP, MLEC, MME, MMP24OS, MMUT, MOGS, MPST, MRPL11, MRPL12, MRPL19, MRPL22, MRPL38, MRPS22, MRPS23, MRPS27, MRPS31, MT-ATP6, MT-CO2, MTA2, MTAP, MTCH2, MTDH, MTHFD1, MTREX, MTTP, MUC13, MUC16, MUC17, MUC2, MUC5AC, MUC6, MVD, MVP, MYCBP, MYH14, MYH9, MYL12B, MYL3, MYL6, MYO15B, MYO18A, MYO1A, MYO1C, MYO1D, MYO1E, MYO6, MYO7B, MYOF, NAA15, NAGA, NAGK, NAMPT, NANS, NAP1L1, NAP1L4, NAPA, NAPRT, NARS1, NASP, NAXE, NCBP1, NCEH1, NCKAP1, NCLN, NDRG1, NDUFA10, NDUFA13, NDUFA2, NDUFA5, NDUFA7, NDUFA9, NDUFB10, NDUFC2, NDUFS1, NDUFS2, NDUFV1, NDUFV2, NENF, NEU1, NFKB1, NHERF1, NHSL3, NIBAN1, NIBAN2, NIPSNAP1, NIPSNAP2, NIT2, NME1, NME2, NNT, NOMO1, NONO, NOP2, NOP56, NOP58, NPC2, NPEPPS, NPM1, NPTN, NQO1, NSDHL, NSF, NSFL1C, NSUN2, NT5C3A, NUBP1, NUCB1, NUCB2, NUCLEOLIN, NUDC, NUDCD1, NUDT21, NUDT5, NUFIP2, NUMA1, NUP62, NUP93, NUP98, NUTF2, OAT, OBSCN, OCIAD2, OCLN, OGDH, OLA1, OLFM4, OPA1, OPTN, OSBP, OTC, OTUB1, OXCT1, P4HA1, P4HA2, P4HB, PA2G4, PABPC1, PABPC4, PACSIN2, PAFAH1B1, PAICS, PAIP1, PAK1, PAK2, PARK7, PARP1, PARP4, PAXX, PBDC1, PBLD, PCBD1, PCBP1, PCBP2, PCCA, PCK1, PCK2, PCMT1, PCNA, PCNP, PCYT2, PDAP1, PDCD10, PDCD4, PDCD6, PDCD6IP, PDE12, PDHA1, PDHB, PDIA3, PDIA4, PDIA6, PDLIM1, PDLIM5, PDXDC1, PDZK1, PEBP1, PEPD, PEX11B, PFAS, PFKFB4, PFKL, PFKP, PFN1, PGAM1, PGD, PGK1, PGLS, PGM1, PGM2, PGM3, PGRMC1, PGRMC2, PHB1, PHB2, PHGDH, PIGR, PIR, PITPNA, PITPNB, PITRM1, PKM, PKP2, PKP3, PLAA, PLBD2, PLCB3, PLEC, PLEKHA1, PLEKHA7, PLIN3, PLOD1, PLOD2, PLOD3, PLS1, PLS3, PLXNB2, PML, PMM2, PMPCA, PMPCB, PNP, PNPO, POF1B, POLDIP3, PON2, POR, PPA1, PPA2, PPCS, PPIA, PPIB, PPIF, PPL, PPM1A, PPP1CB, PPP1R12A, PPP1R12C, PPP1R2, PPP1R7, PPP2CB, PPP2R1A, PPP3CA, PPP5C, PPP6R3, PRDX1, PRDX2, PRDX3, PRDX4, PRDX5, PRDX6, PREP, PRKAR2A, PRKCSH, PRKDC, PRMT5, PROM1, PRPF19, PRPF3, PRPF38A, PRPF4, PRPF40A, PRPF6, PRPF8, PRPS1, PRPSAP2, PRR15, PRRC2C, PRXL2A, PSAP, PSAT1, PSMA1, PSMA2, PSMA3, PSMA4, PSMA5, PSMA6, PSMA7, PSMB5, PSMB7, PSMC1, PSMC2, PSMC3, PSMC4, PSMC5, PSMC6, PSMD1, PSMD10, PSMD11, PSMD12, PSMD13, PSMD14, PSMD2, PSMD3, PSMD4, PSMD5, PSMD6, PSMD8, PSME1, PSME2, PSME3, PSPC1, PTBP1, PTBP3, PTCD3, PTER, PTGES3, PTGR1, PTP4A2, PTPN11, PTPRF, PTRH2, PTRHD1, PUF60, PXN, PYCARD, PYCR1, PYCR2, PYGB, PYM1, QARS1, QDPR, RAB10, RAB11A, RAB1B, RAB25, RAB2A, RAB3GAP2, RAB5C, RAB6A, RAB7A, RABGGTA, RAC2, RACK1, RAD23B, RALY, RAN, RANBP1, RANBP2, RANGAP1, RAP1B, RAP2B, RAPH1, RARS1, RBBP4, RBM10, RBM14, RBM25, RBM4, RBM47, RBM8A, RBMX, RBP2, RCC1, RCC2, RCN1, RDH11, REEP5, REEP6, REG4, RETSAT, RHOA, RHOF, RNASE1, RNF213, RNH1, RNMT, RNPEP, ROCK2, RPIA, RPL10, RPL10A, RPL11, RPL12, RPL13, RPL13A, RPL14, RPL15, RPL17, RPL18, RPL18A, RPL19, RPL21, RPL22, RPL23, RPL23A, RPL24, RPL26, RPL27, RPL27A, RPL28, RPL29, RPL3, RPL30, RPL31, RPL32, RPL35, RPL35A, RPL36, RPL36AL, RPL38, RPL4, RPL5, RPL6, RPL7, RPL7A, RPL8, RPLP0, RPLP2, RPN1, RPN2, RPS10, RPS11, RPS12, RPS13, RPS14, RPS15A, RPS16, RPS17, RPS18, RPS19, RPS2, RPS20, RPS21, RPS24, RPS25, RPS26, RPS27, RPS27A, RPS3, RPS3A, RPS4X, RPS5, RPS6, RPS6KA1, RPS7, RPS8, RPS9, RPSA, RRBP1, RSL1D1, RTCA, RTCB, RTN4, RTRAF, RUFY1, RUVBL1, RUVBL2, S100A10, S100A11, S100A14, S100A16, S100A4, S100A6, SACK1B, SACM1L, SAE1, SAFB, SAMM50, SAR1A, SARNP, SARS1, SBDS, SCARB2, SCCPDH, SCD, SCIN, SCP2, SCRN1, SCYL1, SDF4, SDHA, SDHB, SEC13, SEC16A, SEC22B, SEC23A, SEC23B, SEC23IP, SEC24C, SEC31A, SEC61A1, SEC61B, SEC62, SELENBP1, SEPHS2, SEPTIN11, SEPTIN2, SEPTIN7, SEPTIN9, SERBP1, SERPINB1, SERPINB5, SERPINB6, SERPINB9, SERPINH1, SET, SF3A1, SF3A3, SF3B1, SF3B2, SF3B3, SFN, SFPQ, SFXN1, SFXN3, SGPL1, SGTA, SH3BGRL2, SH3GL1, SH3GLB1, SH3GLB2, SH3KBP1, SHMT1, SHMT2, SHROOM3, SHTN1, SI, SIAE, SKP1, SLC12A2, SLC16A1, SLC16A3, SLC17A5, SLC25A1, SLC25A10, SLC25A13, SLC25A22, SLC25A24, SLC25A3, SLC25A5, SLC25A6, SLC2A1, SLC3A2, SLC4A4, SLC67A1, SLC6A8, SLK, SMARCA5, SMARCC2, SMC1A, SMC3, SMIM24, SNAP23, SND1, SNRNP200, SNRNP70, SNRPA1, SNRPB, SNRPB2, SNRPD2, SNRPF, SNU13, SNW1, SNX1, SNX12, SNX2, SNX6, SON, SORD, SPAG9, SPATS2, SPATS2L, SPCS2, SPINT1, SPR, SPTAN1, SPTBN1, SPTLC1, SQOR, SRC, SRI, SRP14, SRP54, SRP68, SRP72, SRP9, SRPRA, SRPRB, SRRM1, SRRM2, SRRT, SRSF1, SRSF2, SRSF3, SRSF6, SSB, SSBP1, SSH3, SSR1, SSR4, SSRP1, ST13, ST14, STAT1, STAT3, STAU1, STIP1, STK24, STK39, STMN1, STOML2, STRAP, STRN3, STT3B, STX4, STX7, STXBP2, SUCLA2, SUCLG1, SUCLG2, SUGT1, SULT1A3, SULT1C2, SURF4, SYAP1, SYNCRIP, SYNGR2, TACSTD2, TAF15, TAGLN2, TALDO1, TARS1, TBCA, TBCB, TBL1XR1, TBXAS1, TCEA1, TCERG1, TCOF1, TCP1, TECR, TES, TEX264, TF, TFAM, TFF2, TFF3, TFRC, THEM6, THRAP3, TIMM44, TJP1, TJP2, TKFC, TKT, TLN1, TM9SF2, TM9SF3, TM9SF4, TMED10, TMED2, TMED5, TMED7, TMED9, TMEM214, TMOD3, TMPO, TMT1B, TMX1, TOM1, TOMM22, TOMM40, TOMM70, TOP1, TOR1AIP2, TP53I11, TP53I3, TPD52, TPD52L2, TPI1, TPM1, TPM3, TPM4, TPMT, TPP2, TPR, TPT1, TRA2B, TRAM1, TRAP1, TRIM25, TRIM28, TRIR, TSG101, TSLIG3B, TSNAX, TSPAN8, TST, TTC38, TTLL12, TUBA1B, TUBA1C, TUBB, TUBB4B, TUFM, TWF1, TWF2, TXLNA, TXN, TXNDC17, TXNDC5, TXNL1, TXNRD1, U2AF1, U2AF2, UBA1, UBA2, UBA3, UBA6, UBAP2L, UBE2K, UBE2L3, UBE2N, UBE3A, UBR4, UBXN4, UFL1, UGDH, UGGT1, UGP2, UGT1A1, UGT2A3, UGT2B17, UMPS, UNC45A, UPF1, UQCRB, UQCRC1, UQCRC2, UQCRFS1, UQCRH, USH1C, USO1, USP14, USP37, USP5, USP7, USP9X, VAMP8, VAPB, VARS1, VASP, VAT1, VBP1, VCL, VCP, VDAC1, VDAC2, VDAC3, VIL1, VILL, VNN1, VPS26A, VPS29, VPS35, VPS4B, VPS51, VSNL1, VTA1, VWA5A, WASF2, WASHC2A, WASL, WDR1, XPNPEP1, XPO1, XPO7, XRCC4, XRCC5, XRCC6, YARS1, YBX1, YES1, YKT6, YLPM1, YWHAB, YWHAE, YWHAG, YWHAH, YWHAQ, YWHAZ, YY1, ZC3H18, ZFR, ZRANB2, ZYX
